Paper: PMC7973209
Gene lists read by software from the paper's tables and supplementary files (Rummagene). Names were converted to human gene symbols, whatever the organism studied; row order is not kept.

Column: Data_Sheet_1.xlsx-Table_2-Unnamed_9
Caption: 1. The clinicopathological characteristics of the GI-DLBCL patients are summarized in Table 1 and **Supplementary Table 1**  Click here for additional data file
Genes (188): MAP3K4, TP63, THRAP3, CDKN1B, POT1, TOM1, PRDM16, ID3, RECQL4, NBPF10, FANCD2, CSMD3, A1CF, IL21R, BCL2L11, ZFP36L2, BRD4, FUBP1, PDE4DIP, ZNF384, MLLT10, PMS1, PAX5, PRKCB, FCRL4, LHFPL6, CBLB, NFKBIA, PDGFRB, FAM47C, KALRN, BCL6, FLT3, APC, MEF2A, CD79B, MYO5A, RPL10, RICTOR, TET2, H3C10, EP300, PTPN6, SYNE1, MYC, AFF1, ABCB1, N4BP2, CCR7, PRKCD, APOBEC3B, CD209, PIM1, CIITA, PLEC, CAD, GRIN2A, IRF4, NBEA, ETV6, COL3A1, E2F3, CNBD1, GAS7, RANBP2, STAT3, AHNAK2, CHD4, ITK, NUP214, SDHB, CEBPA, EBF1, INPP4B, IRS1, COL18A1, LRRK2, SGK1, MSH2, PDGFRA, GPHN, DDX10, HMGA2, TFE3, TNFAIP3, BLM, NSD1, ARID1A, HNF1A, ZMYM3, TPR, CTNNA2, BRIP1, ATG13, HLA-A, H3C2, TNFRSF14, ARID1B, IDH1, EGR3, MGA, SRSF3, PIK3R1, BCOR, TCF7L2, PRPF40B, CBFB, NCOR2, PABPC1, H1-2, BCL11B, FAT4, ALK, NAV3, NUTM2A, NCOA4, NFKBIE, RAD51B, TP53, EPPK1, JAK2, FBN2, CIC, PTPRD, B2M, POLE, BRAF, CREB1, NUP93, H3C13, TCL1A, MDM4, FOXO1, ARHGEF6, ARID2, SOX21, HSP90AA1, INSR, RHOA, CNTRL, KIAA1549, HUWE1, NRG1, PSIP1, LUM, FAT3, RHOH, EIF3E, PTPRT, KMT2C, AR, CCND3, MUC16, H3C11, NEB, HLA-B, PARP1, ROS1, BCR, RAD51C, DNMT1, ZFP36L1, KMT2D, BTG1, AXIN1, NR4A3, PRPF8, BIRC6, NF1, USP9X, KRAS, LRIG3, FBXW7, IL10, HGF, PTPRK, CTNND2, SETD1B, BCLAF1, TBL1XR1, MUC4, BLTP1, LRP1B, GPC5, ANAPC1, YAP1, PTPRB, ZFHX3

Column: Data_Sheet_1.xlsx-Table_3-Supplementary_Table_3_Contrasting_mutational_frequency_between_GI-DLBCL_and_DLBCL_in_other_data
Caption: 1. The clinicopathological characteristics of the GI-DLBCL patients are summarized in Table 1 and **Supplementary Table 1**  Click here for additional data file
Genes (78): H1-2, EZH2, PTPN6, BCL2, PARP1, PTEN, CAD, TNFAIP3, BRAF, CIITA, CBLB, BCL6, PRPF8, MYC, FBXW7, TET2, ATM, CREBBP, ARID1A, ITK, CCND3, KMT2C, FOXO1, MYD88, NEB, CSMD3, NFKBIA, ZFHX3, NAV3, MEF2B, NBPF10, NFKBIE, ID3, NCOR2, BCL2L11, GPC5, H3C11, KMT2D, TNFRSF14, IRF4, ARID1B, B2M, ROS1, CARD11, MAP3K4, EBF1, AR, ETV6, TP53, BTG1, A1CF, BIRC6, MUC16, RAD51B, MSH2, BCR, PTPRD, NBEA, RHOA, SETD1B, SGK1, ZNF384, PIM1, TP63, HLA-B, STAT6, SOCS1, FAT4, MUC4, LRP1B, PDGFRA, BLTP1, MEF2A, FBN2, CD79B, CIC, CD79A, HLA-A
